Gene lists read by software from the paper's tables and supplementary files (Rummagene). Names were converted to human gene symbols, whatever the organism studied; row order is not kept.

Genes (16): ACTA1 BIN1 CFL2 CNTN1 DNM2 HACD1 MEGF10 MTM1 NEB PYROXD1 RYR1 SCN4A TNNT1 TPM2 TPM3 TRIM32
Column: 12967_2024_Article_5626.nxml-Table_1-Gene

Paper: PMC11370226
